Paper: PMC6567518
Source: Rummagene, which extracts columns of genes from supplementary tables. Genes are given as human symbols even where the study used another organism, and not in the table's order.

Column: 13287_2019_1278_MOESM2_ESM.xlsx-Sheet1-Unnamed_1
Caption: and miRWalk were used to analyze genes targeted by differentially expressed microRNAs, for example, miR-**2**  Table S2. All genes targeted by differentially expressed microRNAs were analyze by four publicly available bioinformatics tools (TargetScan, miRTarBase, miRDB, and miRWalk). (XLSX 41 kb)
Genes (1662): ATXN7L3, ANXA2, MRPS18B, COX6A1, EML5, PCGF3, RAB14, SSR3, TMEM33, ANKFY1, TENT4A, ZNF606, RHOBTB3, ZNF566, CREB3L2, RPAP3, TNFRSF8, TARBP2, RPAP2, PNRC2, NUMB, LIFR, PHKA1, PCDH10, TNRC6A, HSP90B1, CDC73, WNT3, SYNCRIP, PAQR5, SEC22C, PFDN1, RAB3IP, PHLDB2, PAPPA, ADAMTS6, CREBZF, TENT5B, ZBTB2, PDE7A, ZMAT3, H3C2, SCD, ETS1, CHD4, FOXD4L1, LAMP3, SLC7A5, COL4A5, SLC6A8, TIPE2, BASP1, CBX3, ADCYAP1R1, FGFRL1, HELZ, HRH1, DEPTOR, AEN, ACVR1, MASP1, RASSF2, TMCC1, POGK, SLC38A2, CTC1, IFT52, OSR1, ZBTB6, ALDH9A1, ESPL1, CLIP1, CEP55, CSNK1G3, DGKH, C19orf12, SAMD4B, KDELR3, TGFBR3, BSCL2, PCDHA1, DICER1, LCTL, ANKDD1B, UBR3, DNAJC3, TUSC3, TMSB4X, CTR9, APLF, ARL2BP, IGF1R, TRA2B, POLA1, PLEKHF2, DSCAML1, NPTN, RAB3D, TAP2, SDC4, PPP1R10, FBXO45, HMGCR, ARF3, KLHL15, SLC9A8, KRT31, NFYA, EGFL7, RGS3, NES, TAF7L, G6PD, GLYATL2, TSPAN1, YOD1, SPRED1, KCTD7, USP21, WDFY3, GNAI1, AP1G1, GLI4, NRP1, NDFIP1, STK4, THSD4, EPM2AIP1, ALG9, TWF1, PRLR, PPP2R5B, DNMT1, LZTS3, COIL, SLC25A30, CREBRF, GPR26, NOVA1, NCOA3, KPNA6, BTRC, IP6K1, PARM1, KRT6A, EIF2AK3, TNFRSF11B, STAG1, HDX, RICTOR, FAM20B, DENND10, RAPH1, LARP1, COX15, LUZP1, IFFO2, ARFGEF2, CCDC170, MAP3K7, BHMT2, IL21R, BMS1, CCL2, KCNS3, ARL8B, ELAPOR1, RAB42, ZRANB2, SET, MXI1, ALG10B, MAPRE1, MAML2, ALCAM, BTN3A3, DOCK5, GTF2E1, TMEM158, TRIM72, MC5R, RABGAP1L, ANAPC10, ELOVL2, PAPOLG, DOK7, EIF4E, POLR1H, TRAPPC3, DCHS2, ACADSB, GSPT1, SPATA13, ZKSCAN2, DUSP7, RNF11, MAPK8IP2, FGL2, TRAF7, FAM117B, EPYC, IREB2, GDPD5, RGMA, ZNHIT6, PPP6C, RAB11FIP1, NPEPPS, FTSJ3, CCNT1, OLFM3, PLCG2, SPIN3, ICMT, VEGFB, TAB3, MPZ, ZNF623, TOR1B, HIGD1A, ST8SIA4, KIF23, NEDD9, NYAP2, HCCS, ADAM22, PCSK1, GUCY1A1, FSD2, HOOK1, ZNF704, LLGL1, SLC22A6, HSP90AB1, CEP250, ATCAY, ABCB9, THNSL1, RBM41, PBX2, NSUN2, CDKN2B, KLHL14, DYNC1I1, FAM222B, VEZF1, TM4SF1, EDN1, XK, DACT3, WARS1, UNC80, GRIN2B, SMAD9, ZBTB8A, TSHZ3, YPEL5, TMEM245, BCL2L11, LPCAT3, SOWAHC, USP49, VCPIP1, PXN, NOLC1, SPTBN4, XG, LACTB, HSD17B11, LIMK2, ZBTB24, CXCL16, CNBP, USF2, MAGEB4, ABCD2, WDR6, AKR1B15, LRRC59, AUTS2, NQO1, ANKRD45, FGB, CKS2, POLD4, RHOBTB1, CASP8, MRPS14, PGRMC1, SWT1, CXorf38, KCTD10, PAX3, FPGT, NLRX1, SIRPB1, USB1, CAMKK2, PTPRD, POLD3, ORMDL2, MSMO1, PITPNC1, NLN, THEMIS, ANGPTL3, CALU, CYP7B1, SLC39A6, CDC26, NRIP1, GDA, FXN, TFDP1, MYO9B, ELOC, FN1, AHCYL2, KIAA0753, CDIN1, ZNF800, SLC49A4, ZNF585B, SLC34A2, TCF4, WNK1, CAVIN2, RTKN2, SGO1, TM2D2, YWHAE, PYGO1, PHLPP2, RAB10, CSNK1G2, SERPINB4, KDM2B, NUP153, SEZ6L, HIP1, SYN3, CAPRIN1, WDR37, METTL13, PDCD10, ZNF697, HDHD2, YY1, PSD3, DSG2, SLC44A1, SLC26A7, ARSJ, POLR2D, STAMBP, PPP1R16B, CREBL2, PLA2G4D, SUZ12, TET2, PSIP1, CASP14, YWHAH, KCNA1, DHX33, SHISAL1, TCAIM, PCDHB16, RAP2A, TRAF6, MYRIP, GLUD1, ILRUN, TMEM144, FOXO3, TRPM3, CCR1, PRR15L, H2AC6, PCDHA7, SCN3A, DUSP6, SLC12A2, MED4, PCDH17, LYRM1, STRN4, ZC3H7B, NME6, TOMM70, ONECUT1, SCAMP1, ARL6IP6, PLA2R1, NPTX1, EPG5, SAP30L, DPY19L2, PKIB, HMGN2, KATNAL1, DEK, CHURC1, EIF2A, SORBS2, GAGE1, DCTD, PACC1, BCL2L2, LASP1, RAB1B, WDR73, IL6R, BTG2, IGFBP5, RORB, KRTAP5-9, ZNF644, LIX1L, TMA16, ADCY9, WDR48, NUP50, PCDHA2, GABRR2, SDHC, EVL, ZBTB10, ZCCHC14, SKIL, TMEM132C, KPNA3, TBL1XR1, ATF6B, MYO15A, RAB5A, FOXN3, MAP1B, MTNAP1, ZNF436, PRELID2, WNT10A, TNPO1, FBXO8, PLAGL2, STX6, EDA, IGSF3, ATF7IP, TNIP3, CEBPG, RHNO1, OAS2, PXK, TRAPPC8, DKC1, ERAP2, SRSF8, TASOR2, SF3A1, PIK3R1, UGGT1, PHF2, TAGLN2, FOXG1, MAPKAPK3, C1orf141, MSN, PGD, XRN2, WDR89, TMEM214, SPATA2, ARFGEF1, GABRG2, ATG5, HOXD13, CACHD1, ADAT2, ASB15, ZNF860, ZBTB1, VAV3, HDIP1, BET1L, RPS16, MBNL3, ITGAV, KCNJ16, GPRIN3, CD28, METTL8, PPP2CB, EMC1, PCDH19, CERT1, MEFV, NEXMIF, RBMXL2, TWSG1, MAP3K8, SPTSSB, IRGQ, PAN3, AMOT, SLC1A4, ZNF385A, INPP5B, SLAIN2, ERGIC2, SOSTDC1, OSBPL6, COPS7B, SLC30A5, LCA5, TRH, SLITRK4, WDR47, CNR1, ABI1, KANK2, ZNF621, GOLGA6L10, TRMT5, VKORC1L1, E2F5, SNX12, SLC16A1, VPS41, MYOT, EEIG2, DUSP9, PPBP, HNRNPA3, GXYLT1, MIER3, MTA2, PCSK9, SMARCA2, XRN1, ISCU, FMN1, SHISA9, CNOT9, CALB1, PRRX2, SPTBN1, P2RY6, GOLGA6A, KLHL13, TBC1D13, ZBTB7C, SETDB2, FNDC3A, SLC9A2, ZNF714, HECW2, EIF1AD, CRCP, PHF3, SNTA1, MACROD2, NCAPG2, ZNF486, USF3, VDAC2, SPO11, H1-0, RAB5B, SEPHS1, ATP6AP1, SOX9, FAM53C, SEC14L2, FMNL3, CDC5L, PTPDC1, CNNM2, HTR2C, CAPZA2, BCAS3, CRADD, H1-4, PTGER3, GALNT1, CLDN8, ZNF431, PAWR, PPARA, COBL, LETMD1, FBLN5, KANK1, SLC31A1, FOXD4, ZC3H12C, NALCN, NFASC, ANKRD29, GSR, HNRNPU, GFPT2, COL9A3, HOXA1, GRIN2D, TRIM5, UGT2B15, CEP170, TMPO, CABLES1, CSNK2A1, ADM2, BMP2K, PCNP, KCNN3, ZNF563, H3-3B, GNA13, SWAP70, FNDC3B, BLCAP, SOX2, CBLL1, SNX13, DHX15, RIGI, TRIM2, LMNB2, TSPAN6, KCNMB2, ATP13A3, AFF2, TEDDM1, NAPA, CPEB3, TSC22D2, MED1, MATCAP2, SIPA1L2, ZNF680, KIAA0040, ARHGEF26, NR4A3, LCLAT1, ISCA1, OLA1, CEBPZ, ERO1B, MAZ, EML3, PVR, YAF2, H2BC9, CERS2, LDLRAP1, GOLGA6D, EXOC8, ABCB7, FUT1, SURF6, H1-2, PAF1, NT5E, AAK1, ACVR1B, ARIH1, GABRB1, SH2D3C, LENEP, TCEANC2, HOXB13, TNFAIP1, TMTC3, DYNLT1, SMPD4, ERAP1, ZNF805, SYT16, PPIL4, SIX4, JAZF1, GRIA1, MOSPD2, AP1S1, NLK, OSBPL7, TBX1, DUSP18, TTN, MXRA7, PIM1, CCDC91, CAV1, NRXN1, CD1D, HNF4A, GPR82, ANO4, CEP350, ALOX12, NOTCH2, UHMK1, SRSF9, EIF4A2, TNKS2, CANX, CACNA2D2, CDH11, EFR3B, SPRY3, ARHGAP9, KIAA1671, KLF16, ENPP5, TRIM25, RUNX1, BTN3A2, CREB1, SGPL1, GADL1, SMARCB1, RTL8A, SIK1, CACNG6, SPICE1, FGF14, GNG2, GPD2, MVB12B, SMARCE1, SUN2, FRS2, SHROOM2, GABRG1, SIX1, KITLG, CCDC28A, GDE1, ELF5, UNC119B, GOLPH3L, KRT6C, LHFPL1, TRMT9B, HNMT, ZNF641, DCBLD2, WDFY2, TARP, RALB, CLP1, CEP162, HNRNPK, THRSP, RNF185, TRIM10, RAB6A, LATS2, QTRT2, RIC8B, SQSTM1, SEMA6A, NCAM1, GSK3B, GTPBP2, AXIN2, DIAPH3, GPR161, STK40, LAPTM5, NFX1, SBK1, PSME3, SIRT5, CASKIN1, ALS2CL, BCKDHB, FGF19, GSDMA, ARID2, SIN3A, GCH1, USP48, FAM217A, SRRT, NR2C2, HIC2, HSPB6, GALNT2, MMP16, OMD, AIF1L, TLE3, SESN3, COX20, KIF2A, PLEKHG2, TSLIG2, NUDT16, PGM2, DLX2, CAPZB, PCMTD1, YWHAZ, ORAI2, RIMS3, IFFO1, ACBD4, MEMO1, FAM216B, TMEM94, MEIOC, APEX2, SCAF11, EMC4, KCMF1, DHRS4L2, ZNF449, ERBB2, TFAP2C, SUCO, ZNF85, MORF4L2, CIDEA, CPNE3, CLEC4E, SFRP2, SPRING1, PARP1, GPR6, PECAM1, KDM5A, PCDHA8, TTPAL, ELAPOR2, LPAR5, SAMD12, RAE1, LIMD1, MZT1, CCT6A, CNN3, PPP2R2A, RIMOC1, PPIC, KLF13, MRPL35, KCNH1, EOMES, LZTFL1, PALM2AKAP2, TRIM35, MKNK2, PIK3CD, PLXDC2, IP6K2, CRLF3, PTH, MDGA1, ESM1, PCDHA10, TSTD2, AKT3, ZNF480, TYRO3, RB1, TRIL, KBTBD11, SDCBP, PCLO, NTN4, RRP15, TBC1D9, GSTA4, EPHA4, TIAM1, RAB1A, RFK, MPPED1, TBC1D9B, NOM1, LCOR, ANTXR1, ZNF626, PCDHA11, NUFIP2, ARHGAP28, PIN1, MEX3C, KCNG4, SLC24A4, PCSK1N, GATAD2B, VAMP4, GFRAL, DPP9, NECTIN3, CDO1, NUP98, WEE1, CFAP77, L2HGDH, ABCB5, ASH1L, ATM, UBOX5, MINDY2, ELK4, TMOD3, MBNL2, EPB41L4B, PCDHAC1, CNDP1, IPPK, PIGK, SGCD, CDK6, ARID1A, BLID, MSH3, ZBTB4, BTN2A2, JAKMIP3, KCNAB1, PKP4, RIPK4, DCTN5, SRM, DBI, RAB22A, AKAP6, HOXB7, BTD, PTGR3, ZNF865, ITGB6, CLDN1, ICOSLG, TET1, FAM227A, YWHAG, PDCD4, LDLRAD4, ALDH7A1, WASF3, GDAP2, STYX, RBBP9, SHOX2, LRRC15, HTR7, SPINK5, UBXN2A, CYP4F3, TUT7, ABL2, AKAP12, P4HA1, SPATA6, ENC1, RAB11FIP4, LHFPL4, MAPK10, BAG4, SLAMF7, PGAM5, IRAK4, GANAB, SLC43A2, KRT32, SNRPF, UBE2E3, SFTPA1, FRYL, CYP4F2, AGO1, SLA, RAP2C, FGD4, FMC1-LUC7L2, LARP6, CSNK1E, RPL36A, FHL1, AP3D1, JCHAIN, ZKSCAN3, ATP6V0A2, HOXC13, SH3BGRL3, NET1, TRIM36, BRWD1, CDK8, HECTD2, CCDC121, EPC1, TGFBRAP1, DMRTA1, FOXRED2, CCDC81, DAZAP2, RBBP6, TLK2, BLTP3A, GNRHR, MBNL1, ASB8, TSLIG3A, VDAC3, SPTY2D1, XPNPEP3, CTNNBIP1, SZRD1, RPS3, ANTXR2, CCND2, MAF, SH2B3, NPAT, SMAD6, BKGD, NOD2, LRP6, CLEC7A, ADD1, PLEKHB2, TEAD1, CRYBG3, SLC41A2, TNFRSF19, VIT, ASPNAT, ATP8B2, GATAD1, KIF3A, CDC42EP3, FOXN1, TENM1, SALL1, SLC25A22, SLC8A1, AGA, OGT, SUSD5, HOXC8, RHOU, ADAM9, PAFAH1B1, PLK2, E2F8, GOLGA6B, LRRC58, MAPK9, NTAQ1, F13A1, ABCA4, CMBL, ARL17A, IL2, AASDHPPT, RNF2, GIMAP8, TRIM33, PNMA2, NR3C1, AKR7A2, RNF214, FOXD4L4, RIOK3, CARD8, NID1, FKBP1A, FAM177A1, REPS2, NUP210, RSRC2, GCC1, GBA2, DCC, ELK1, LSM10, ASXL1, RPL10, MAGI2, DHRS4, DLGAP1, CLTC, LIMS1, GMPPA, NF2, HNRNPAB, NUBP2, CASP7, CALCR, MMD, CHSY1, HOXA9, TMEM254, MSL2, FBXO28, ADAR, POLL, APBB2, CAVIN3, FERMT2, CLSPN, ATP8B3, LNPK, AIFM3, MAP10, PTPN14, CRK, TMEM68, TMEM9B, CPD, BTF3, SERF1B, SCN1A, GPR180, LDB2, GTF2I, PCDHA12, LUC7L2, MATR3, CFLAR, GPR137C, SULF1, ARK2N, DND1, ADAM12, BAAT, ZNF875, ZNF518B, PEX11B, ZNF214, SH3TC2, WDR72, NPM1, CCDC178, UBXN4, EVC2, DHX34, SLC26A9, BACE1, TAOK1, RFX4, GRPEL2, FRMD3, ANO3, SLC25A21, RUNDC1, RAMAC, FOXP1, ZNF117, SNCG, CPSF6, XYLB, ZNF267, CDC42, CACNA1D, ZNF652, ZNF628, CUX2, ATF5, ZNF70, BLOC1S5, DMXL1, AGO3, TRAF4, OTUD3, GMFB, PRRG1, ACE2, KIF5B, FKTN, PARVB, CHST6, PLCB1, ATXN3, RNF44, HSPD1, KIF21A, C1QTNF3, LMAN2L, SEL1L, KLB, GNAQ, TMED10, C12orf71, RNF216, LARP4, UBN2, GAL3ST1, TRIM74, TRAT1, EIF5, PTGR2, DYNC1LI1, CALB2, FZD7, ARHGEF18, NEK7, CPEB2, RASSF8, HLF, PLEC, IRX4, TMCO1, MIER1, KCNK2, DENND2D, IRF2BP2, PRRG4, ZNF318, HMGA2, C7orf33, CAAP1, C9orf72, DDX5, TET3, ATG10, DUSP4, ARID5B, MTMR3, SAMD8, UBXN2B, BTLA, UTRN, RUNX1T1, FZD3, CADM1, PTBP1, SEC14L4, HMMR, PSMA5, TFDP2, GLS2, PANX1, ZNF664, SNRPD3, ZNF280B, CHL1, DDX50, NETO2, SHOC2, SH3BGRL, PCDHAC2, RTKN, ARSK, SYDE2, BCL2, CERK, LYAR, OGFRL1, TRAF3, GJA1, CAB39, FASTKD3, MRPS18C, YTHDF2, CDC42SE1, METAP2, ASH2L, ARHGEF39, CRKL, SERBP1, CLCN3, ALDH5A1, ARHGEF6, DYRK1A, FGF1, SUSD1, RBMS1, ZBTB18, MAN1A1, NF1, ZNF107, SP1, PKLR, MAP1LC3B2, SFRP1, ARHGEF9, SPARC, FAM167A, HTR3A, UVRAG, TCF7, FLYWCH1, VCAN, MARS2, NOL9, FAM151B, SNX18, EIF2S1, CORO1C, TNRC6C, NEGR1, RIMS1, TFG, DENND6A, GNPDA2, NINJ1, PPP1R17, ADH6, CDADC1, GTPBP1, FBXO31, VPS53, NCOR2, FAXC, PCDHA13, TARDBP, EIF1AX, SLC25A3, NCBP2, PNISR, MYOCD, USP14, FHIP2A, CALM2, PEAK1, CCDC32, MYH10, PSME4, INSYN2B, BDP1, ZNF763, ASPH, IFIT5, FOXO1, PRICKLE1, ACSL4, UBE2D2, IDS, ITPK1, SNAP47, RASSF6, TP73, HTR5A, UBASH3B, DCAF5, COL6A6, TMEM181, PNPT1, SPIN1, PEAR1, DHFR2, ECHDC1, SMAD7, GPD1L, PCDHA5, MIF, RBM45, SMIM14, C6orf120, ATRN, DMAC1, ARL4C, ITGA2, TOM1, PRICKLE2, FUBP1, KIF1C, MTRF1L, SLC7A1, MYSM1, SERINC1, GPCPD1, PRDM1, ZNF630, BHLHE41, ACTN4, MMAA, UFM1, VEGFA, NKIRAS1, ZC3H11A, ZFP36L1, STX7, SREBF2, RBM12B, MOXD1, U2SURP, PIK3C2A, THSD7A, FBN2, TXNIP, TP63, PHF5A, UST, DESI2, EPAS1, ZNF445, SYF2, CHKA, ZBTB46, SPRY4, MEGF9, CCDC125, ATP2B1, EIF4H, POU2AF1, KAT7, DGCR8, LETM2, CLCA2, CDKN2D, PBOV1, NFE2L1, CCR5, TMEM106C, UBR7, MTF2, TOM1L2, HIF1AN, RAPGEF1, CHD7, KCNJ1, SDC1, VPS4A, FAM171A1, HMGCLL1, ARHGAP5, YWHAQ, EPB41L5, FBXO33, BRICD5, ARHGAP44, USP33, RNF180, ERMN, SLC45A4, MYO10, PPP1R3B, SERPINB3, YTHDC1, QNG1, PPM1B, GOLGA6L4, KRTAP4-2, ARPP19, AZIN1, RHOA, FUS, ZFAND6, IRS1, CHML, ACTR2, TMF1, HIPK3, SALL4, ZFYVE27, ATP6V1A, ZNRF3, RFFL, RUNDC3A, TMEM106B, ASB6, BAZ2A, CDK14, ZNF425, CPSF2, RPRD1A, THBS1, AR, RAPGEF2, SLCO2B1, HNRNPD, B4GALT1, TSPAN2, ITGA3, LRRC8A, FBXW7, ADPGK, CPA4, ITGA1, TSPAN4, FSTL5, FGF2, KCNE4, LAMP5, GRHL2, YTHDF1, RASA1, HOXA3, PCSK5, IVD, CEP89, TBXA2R, UBL3, PCDHA4, ACER2, SLC23A2, ANKIB1, COL17A1, TAF8, THRB, ABHD2, HMGB2, BTN2A1, NXT2, ADD2, ZFP3, MGAT4A, BEAN1, IRAK1, MRTFB, TGFBR2, LHFPL3, SELE, NCK2, SMG7, MIXL1, KLHL42, HBP1, CEP57, C15orf40, FURIN, ZNF831, SEC23A, FANCF, C9orf57, CLEC4C, DDX46, SMOC1, PTPN1, OTUD7B, TERB2, BDNF, EMC10, SCEL, MIEF2, CSRNP3, SHTN1, PCDHA3, AKIRIN1, PPIB, GPATCH11, ITPKB, CUL3, ISL1, TENT4B, PPP2R1B, ANGPTL7, RAVER2, EFCAB11, PABPC4, TKT, ZNF135, PRKD3, ATP8A1, ARF1, COLEC10, TECRL, MAVS, ADAM10, ENOX2, BRCC3, CASS4, SIAH2, DUSP23, NEDD4L, H3C4, USP42, BCR, ARAP2, MAPK1IP1L, RNF138, CD1C, KLK12, SON, PERP, BIK, SP5, UBXN6, PDZD9, CD2AP, PCDH20, COX10, GOLGA1, SREK1, ZMAT1, RORA, ZMYND11, VMA12, DNALI1, BCL6, BTBD3, GPR85, FOXD4L5, TXLNG, MKI67, ICA1L, LHX8, RAB3B, DMRT2, MCM7, PTAR1, CD82, PTPN4, SHE, PIK3R2, GLRB, ITPRID1, ZEB2, TEAD4, VPS26C, DNAJC10, NAV1, PCDHA9, HAT1, KMT2D, SERF2, ANO5, ZDHHC2, PDE4C, PNN, LTBP1, FAM135A, CIAO1, ZBTB49, NFATC3, PATZ1, PAFAH1B2, LMX1A, LEP, DCX, ZBTB47, MCM10, AKAP10, WBP1L, EBAG9, PLCXD2, ZDBF2, SRI, ARCN1, CD47, ANP32A, PSMA2, RABIF, UMPS, FAM219B, FRK, NCOA6, H2BC3, KLF10, PRKCE, SH3KBP1, APEX1, HUS1, TG, VEZT, ACVR2B, SYNPO2L, PCDHA6, ZNF175, MON2, SERTM1, N4BP1, RAB40C, COCH
